Source: Rummagene, which extracts columns of genes from supplementary tables. Genes are given as human symbols even where the study used another organism, and not in the table's order.

Genes (271): EDN1 ADM CXCL16 WNT11 CCL5 CSF3R HLA-F COL4A2 ICAM1 ITGA5 LAMB1 SMO LAMC1 PDGFA DLL4 HLA-DQB1 THBS1 ANGPT2 NUCLEOLIN NRXN2 GAS6 LGALS9 PDGFRA FGFR1 C3 JAG2 F2R SDC4 DSC2 SEMA3C HLA-B LAMB2 FLT1 HLA-DRB1 F11R PTPRF APP PLXNA2 MET LRP1 CD96 ANGPTL2 EFNA1 TIGIT EDNRA CD99 HLA-DMA HSPG2 CXCL1 ITGB1 LIFR FASLG TGFB1 HLA-C KDR SDC1 INSR ALCAM FZD3 IL7 COL9A2 FAS VEGFB CXCL8 TNFSF12 SDC3 ADGRE5 FZD4 ITGA3 ICAM2 SEMA7A KLRD1 EFNB1 NAMPT CLEC2B ITGA6 BMPR1A COL1A1 FZD10 HLA-DPB1 KLRC1 ITGA1 NLGN1 GRN HLA-DPA1 IL33 PTPRC CD46 SPP1 LRP6 CXCR4 CD55 IL1B MPZL1 PARD3 ITGAM COL6A2 NLGN2 ACVR1B EPHA5 IGF1R DSG2 ITGAV CD69 CCL14 IGF1 ACKR1 TGFBR2 PILRA NOTCH3 DAG1 OSM NOTCH1 PLXNB1 HLA-A HLA-DRA IL2RG VEGFC CDH1 VEGFA TYRO3 SEMA6B FZD6 CSF1 CD74 PTH1R PLXND1 CD6 AREG THBS3 IHH VCAM1 WNT5A SEMA3B LAMA3 SELE LAMA5 THBS2 CDH2 LRP5 CD8A COL4A1 COL6A3 ACVR1 KLRB1 ITGA2 PROS1 HBEGF GDF15 SEMA6A SDC2 NECTIN1 CD44 SEMA5A HLA-DQA1 WNT4 COL6A1 OSMR ERBB2 EDN3 FGF2 FLT4 NRP1 ITGAX CXCR6 CSF3 THY1 PECAM1 TNFRSF12A TNXB HAVCR2 CDH5 PTCH1 PDGFRB PTHLH CXCL3 PTN ITGB4 LIF CEACAM1 IL1RAP DLL1 LAMA4 ESAM PLXNB2 HLA-DQA2 BTC ITGA4 ITGB2 PVR CLEC2D LAMB3 SORT1 NOTCH2 FGFR2 HLA-E CALCRL TNFSF10 SEMA4C SEMA3F CDH11 ITGB5 NOTCH4 TEK EPHA2 CD4 IL1R1 CSF1R LAMC3 NECTIN4 FN1 TGFA ITGB6 LRRC4B PDGFC JAM3 ANGPTL4 EGFR GZMA JAM2 ITGA7 MIF ITGB8 EPHB4 TNFRSF10A AGRN JAG1 OCLN ACKR3 SEMA3E CCL2 ITGA8 HLA-DRB5 TGFB2 GDF7 IL7R KLRC2 NECTIN2 MRC1 TGFBR1 F2RL1 IL1A PTPRM GLG1 PLXNA3 POSTN EREG COL1A2 WNT2 CXCL12 EFNB2 CADM1 CXCL2 IL33R IL6ST TLR4 HGF BMP2 SEMA4D MDK CD47 LAMC2 BMPR2 HLA-DMB TNC MCAM EDN2 BMPR1B NRP2 PDGFB AXL
Column: DataSheet1.CSV--gene
Caption: Click here for additional data file

Genes (50): IGF1 ADGRE5 APP CDH5 CDH1 ITGB2 OSM IL2 GRN CD96 SEMA3F AGRN MIF VEGFA TIGIT F11R SELE HGF LIFR ALCAM CHDH RNASE2 CD6 PTN FASLG PVR PTPRC NAMPT CD99 CSF3 SEMA3B TNFSF10 TNFSF12 OCLN EGF PROS1 ESAM MPZ CRYGC CD46 THBS1 PECAM1 IL1A PTH PTPRM FN1 CALCR THY1 SPP1 ERBB2
Column: DataSheet1.CSV--pathway; DataSheet2.CSV--pathway_name
Caption: Click here for additional data file

Genes (156): HLA-DQA1 GZMA HLA-DRB1 TIGIT SEMA3F HLA-B EREG CSF1 LAMA4 JAM3 HLA-E SELE CCL2 HLA-DMB NRXN2 CLEC2D DLL4 LAMB1 SEMA7A EFNB2 CSF3 CDH5 LAMB3 VEGFA TGFB1 CXCL3 TNC COL6A3 WNT5A CCL14 CADM1 PDGFA CXCL16 HLA-C LAMC2 CDH1 PROS1 IHH LAMA3 PTHLH SEMA4D ICAM1 TNFSF12 LAMA5 COL4A1 HBEGF HSPG2 MDK IL7 WNT4 CXCL12 WNT11 ANGPT2 CLEC2B SEMA3B HLA-DMA BTC GDF7 ICAM2 ANGPTL2 CD69 PTPRM SEMA3C FN1 NAMPT FGF2 COL6A2 EFNA1 LIF AGRN F11R THBS2 CD46 CD96 IGF1 COL1A1 LAMC1 COL4A2 CD6 ESAM ADM HLA-DPA1 COL9A2 ITGB2 ANGPTL4 IL33 SEMA6A EFNB1 CXCL2 POSTN EDN1 ALCAM WNT2 VEGFB HLA-DRA CCL5 DLL1 PVR HLA-F THY1 HLA-DQB1 SEMA4C EDN3 PDGFB THBS1 TNXB TGFB2 IL1B C3 JAG2 HLA-DPB1 ADGRE5 PTPRC EDN2 CD99 APP FASLG GRN PTN HLA-A MPZL1 CDH2 JAG1 TGFA SEMA5A NECTIN1 LRRC4B NECTIN2 GAS6 IL1A DSC2 HLA-DQA2 SEMA3E SEMA6B LAMC3 COL1A2 PECAM1 GDF15 HGF OSM VEGFC PDGFC LGALS9 AREG MIF SPP1 TNFSF10 BMP2 JAM2 COL6A1 CXCL1 THBS3 CXCL8 OCLN HLA-DRB5 LAMB2
Column: DataSheet2.CSV--ligand
Caption: Click here for additional data file

Genes (101): NLGN1 KLRB1 EDNRA TNFRSF12A OCLN IGF1R ICAM1 F2R NUCLEOLIN TNFRSF10A SDC2 FZD10 KDR DSG2 CD96 FGFR2 FGFR1 TIGIT AXL CD47 TGFBR2 EPHB4 CADM1 EPHA5 CEACAM1 FZD3 PLXND1 CDH5 ACKR3 F11R PLXNB2 TEK NLGN2 PTH1R PARD3 PDGFRB PILRA NECTIN4 CALCRL ACKR1 CD99 JAM2 CD55 CD4 JAG1 PTPRM FZD4 TYRO3 CD6 CXCR6 SDC1 ALCAM CSF3R FLT4 FZD6 CXCR4 SORT1 JAM3 CDH2 NECTIN2 PLXNA2 EGFR CSF1R KLRC1 SDC4 PLXNB1 ICAM2 CD44 DAG1 NOTCH2 LRP1 PLXNA3 F2RL1 KLRC2 SDC3 MPZL1 INSR NOTCH3 MCAM PDGFRA PTPRF PECAM1 EPHA2 HAVCR2 NOTCH1 MET GLG1 CD74 VCAM1 NOTCH4 NECTIN1 PVR CDH11 TLR4 PTPRC CD8A FAS FLT1 ESAM CDH1 MRC1
Column: DataSheet2.CSV--receptor
Caption: Click here for additional data file

Paper: PMC9352955
